Paper: PMC9706707 (part 17 of 20)
Source: Rummagene, which extracts columns of genes from supplementary tables. Genes are given as human symbols even where the study used another organism, and not in the table's order.

Column: mmc8.xlsx-Sheep-Unnamed_1
Genes (998): CKAP2L C8orf34 COL1A2 SNCG MYBL1 MTPAP AP1M1 IFT54 CNMD LMX1B CACNG3 ATP6V1G3 DHX30 HEMK2 CUL2 BTRC CDC50A NXPH1 SVOPL GFRAL GLRA1 MC2R SSB HAPLN1 ARL10 L3HYPDH DCLK3 ERO1A NR0B1 WEE1 TBC1D23 ISOC1 MKS1 SOX10 HOXD8 FAM43B YPEL1 CCDC89 IL22RA2 ERBB3 CALHM2 NELFA RD3 OPN4 LRRC59 MYOG BMP15 PCMTD1 CHRM2 FLI1 LRRC45 MC5R COL6A3 XPNPEP1 RELCH FERD3L PLA2G12B DHTKD1 CUL3 POLQ PAX7 PTPRC DNAL4 NKX2-2 CUBN ATL2 SLITRK6 OGDHL PRPF4 FGF23 AGXT2 PRDM14 CRELD2 TMEM35A PRPF40A ZDHHC2 MYOZ2 LRRTM1 FGF16 G6PC1 ACVR1B DKC1 RAB8A RPTOR HSD17B10 MSGN1 HACE1 SLITRK3 TSPAN10 CLTB DUSP29 KCTD16 EIF5B MYOM3 HCN1 RHO ADPRS FGF5 KDM8 MDFIC2 USH1G NACC2 POU3F4 WDR4 DNASE2B PCDH18 EMILIN3 FAM120A CRYBA1 KCNJ13 GALNT13 ADA AGFG1 NKIRAS2 SENP2 IL1RAPL2 KIF1A DNAJC1 HOXB13 FAM219B MRPL37 SECISBP2L MAP4K4 LZTS3 HTR4 PTPN3 SEC22B SLC45A2 SNTB2 KIAA0319L SETD5 ABRAXAS1 NUCKS1 TAAR2 CRYBA2 EXD2 NRCAM PLA2G6 PUS1 ARL15 CCDC43 TRAPPC4 GAB1 RFC4 MYOC CHRNA1 DRD5 GPR50 SPRED2 MTMR6 DCN AP4S1 THBS2 PIGK KCNA4 TCF21 STMN4 SRRM3 RC3H2 NRSN1 CHUK PAX6 NIPAL3 PPARA TFAP2B CDH15 CRYBA4 SPINK6 TSSK3 CSRP2 PBXIP1 FAM171B METTL24 NPY5R PLSCR5 NOC2L HOXC6 VSTM2A KLHL40 VTCN1 TMEM42 SRPX2 PLA1A PLEKHA5 SLC5A12 TRPC1 DNAI1 LANCL2 ZBTB44 RHBDL3 ECD CDH11 SLC22A3 SYNPO2 ALDOC CERK KCNJ6 POP4 CHRDL2 KLHL17 ITGA9 F9 FEZF1 IRX5 RNF122 FBP2 GPR20 EGR4 TRPC4 PADI2 FAM162B CHODL CAMK2B PGAP1 CEP43 KMT5B SFXN2 SEPTIN9 APOD TENT5D NPLOC4 NIT1 ZNF236 TMEM268 DIS3L SNRNP35 LPAR3 NOX4 SEMA5A MTA2 CDC23 ADAMTSL1 ELP6 FBXO33 GJA10 TOP2B CFAP144 AMBRA1 MUSK RAI2 CRTAC1 CHORDC1 RTKN YIPF6 KIF13A MAPKAPK3 TLX3 GRAMD4 PSKH1 TNMD RAB25 EXOSC2 GDA SIM2 LRRC52 KBTBD13 STARD4 SYT14 MAP1A VPS11 HIPK3 CLGN R3HDML CAMKV CSDC2 SLC35E2B KBTBD2 ST8SIA2 DCAF5 PPP3CB PPP2R5C TBX20 LNX1 FYN LZTS2 ANKRD50 RABL3 MSI1 BTAF1 FGD6 APOA4 MYADML2 GULP1 LRRC1 GUCA2B ASTN1 IHH OXNAD1 ZNF609 RSPO3 WDR72 SH3BP4 MEOX1 TMEM41B SIX1 YIPF3 YWHAB HERC1 CASP9 IGSF9B PCF11 PKDCC PXK SOX14 MGME1 FUT9 PLA2G4F ARHGEF12 METAP1 GSC LRRK1 EXD1 METTL5 GRIN3B BRD7 GABRG2 CTXN2 LGI1 SH2D4B PDE1B GPX8 FAM135B EPHA3 EHD2 PARK7 PDGFRL NPEPPS ENKUR NUDCD3 APLP2 STOML2 PLPPR4 UBOX5 NIT2 LAMA4 CD47 PUS7L SLITRK1 TOMM40L SLC25A14 PCDH17 GRIP2 SH3GL1 RNF41 ST6GALNAC4 TINAG NEUROD4 CENPH GRID2 SPACA9 COMMD2 IYD NGB ASIC4 PPP4R1 WT1 PCDH12 GSAP GDAP1L1 GSTZ1 TBX22 RGS7 WNT9B POMT1 GPR87 PGPEP1 CBLN1 HOXC13 GIT2 RBPMS DPYSL3 DSN1 EPYC DSTN METTL15 TOR1A EBF2 MTMR12 FANCI ZMYND12 CGA SERPINE2 PPL PCNA UNC5C MYT1L DEUP1 HNF4G DOCK5 AGTR2 TBL3 ESRRG HAPLN2 NTS PFN4 CLEC3A MDH1B HAUS1 ATF3 CCDC60 HAT1 MINAR2 AGR2 CAMLG ZBTB7C CRYBB3 METTL13 DENND6B PHYHIPL RNF6 SEMA4C POLL SCRT1 STRN SEPTIN8 ZNF821 SEMA6D FGL2 PTGER2 ATF2 USP24 FGD3 TANGO2 KCNV2 RGR SH3GL3 EPHX2 ZSWIM7 ARRDC1 UFL1 PDE6B DDX17 TRMT61A LTN1 WWOX RERGL GRIN2A PRSS35 CEP41 APOH AMDHD1 PIK3C2G NMRAL1 DSP KCNV1 ERGIC3 LACTBL1 SNX16 SEMA6A PIP5K1C KCNK12 NOX1 HARS2 GNAL LHX5 AQP11 LRIT1 FRYL CELF3 SLC43A2 ARPC3 GRPR SLC10A2 C1QC CCDC148 GRIK2 CREBL2 HABP2 DSG2 CRP TTC9 PTHLH TTC39B PIAS1 SESTD1 PNLDC1 ATG12 ZNF518A PTBP3 TRAIP OGT MCHR1 FYB1 CDCP2 HTR1B PEBP4 MTFR1L FADS1 EPB41 INSRR DMAC2L RBP4 ATP2A2 RNASEL MEOX2 AKTIP GPR139 MSH6 SNCB SMAD6 ABI1 MGAT4C ELMOD3 STAT2 UBAP2L LYAR CLRN2 HMCN1 NOX3 ERC2 GJA5 TCEANC2 CACNG2 SPP2 ATG2B CUL5 GALNT18 AVL9 ROBO2 GLP2R GABRG1 MAP1B CREB3L1 TULP3 COPS4 SEC16B TCIM KLHL11 CASD1 NECTIN3 RSF1 MTM1 TRPM8 NPVF PPFIBP2 NEUROD6 SLC30A1 ATP6V0A2 TLX1 EXOC1L RAD9A ASIC1 COQ7 FREM2 KLHL20 SLC16A10 BROX ASB5 MPHOSPH8 GJA8 PARD6A C1orf198 MSTO1 ARHGAP45 BTG4 FAM13B ASB10 KRT20 KANK3 BBS2 TEX12 ADGRB2 LRRC3B CIMIP1 ITGA11 DBR1 KCNG3 RCN2 METTL22 ANGPTL1 RNF217 HSPA13 PIKFYVE COMMD9 TMEM132E CHRNA4 ZNF622 NRG2 CSMD3 APOBEC4 STING1 FTMT SLC25A3 KCNC1 ANKRD22 PAK5 TAOK1 MLLT1 CALHM5 KLHL1 C1QL4 SNAP91 PSMD12 SIX3 HESX1 SLC1A2 EPN3 EIF4E1B RASIP1 PHACTR1 NIF3L1 EIF2AK3 THAP4 PRPF8 HSPA9 STN1 STRA6 PI4KA ZFYVE1 TAB1 OMG SNX19 RBM14 F11 TIMM50 YARS1 IRS4 MYOCD PRDM4 LMNB2 ZDHHC14 GIT1 DPH2 AAAS WNT2 AGRP PXYLP1 AEBP2 DHRS7C CNTN2 BARX1 ENOX1 HJV CRX SHCBP1 TM4SF1 RBP3 SELENOI MAP2 NOL7 NSMF CASQ2 CNOT10 VSX1 HELT RAB20 GGT5 CFAP70 CACHD1 C6orf89 FURIN SMARCA4 GAP43 CYSLTR1 TFAP4 TEK SRMS STK11 CUTC MDFI SLC34A2 GALC SHKBP1 MCCC2 ASB9 HECTD2 SOST MSS51 DYNC1I1 NR0B2 PKNOX2 RALY CNEP1R1 PDAP1 ARNT HTR2C PSMG2 KCNT2 SOD3 NPS PLPPR1 DEDD DOT1L NCAPG2 SEMA4D SYT10 PPIL2 CLIC4 ZDHHC23 ADAM23 BRINP2 RASGEF1B PLCZ1 SRFBP1 GPR63 MMP28 NFIB DCTN3 CHAC1 FEZF2 THY1 CDH18 POSTN SNTN FBXO34 OTOS HAND1 MTNR1A RUBCNL BOC CYP26A1 SYNJ1 GPR85 NRIP1 INTS10 PMS1 EFNB1 PLD5 DTWD1 AFMID TEKT2 SLAIN2 PTGFR KCNF1 SLC5A7 TGFBR3 DRC11 C8A AGO1 OPRM1 ADRA1A MRPS30 FBXO48 TCP11L1 LMX1A RAD9B CSRP1 MMS19 SULF1 APPL1 UPK1B MICAL2 GPATCH11 PRR14L DTWD2 GRB10 STRAP PTH MTFR2 RNASE10 SLC30A2 SRD5A2 TEX2 FER1L6 ONECUT1 PPP1R3A ZC3H7A LRRC10 ATP13A1 PRLH SETDB2 SLC16A4 COX4I1 FNDC4 C1QL2 SLC17A6 TSC2 PAX1 ATXN7L1 NMBR CHIC2 SPINK4 OLFM2 FASTK SEMA3E TMEM61 ZCCHC4 EIF2A MICU3 SEC23A FLRT3 GRIA2 NCOR2 MYCBPAP GDF2 PAPOLG TRPA1 NKX2-1 RHOJ QSER1 HOXD12 DENND2D CLDN14 SLC5A8 RCAN3 XKR9 CLRN1 LRRTM4 C6 TBC1D25 G3BP2 TRIM35 IGFBP1 CYP11A1 UBE4B PRPF39 HERPUD2 KCNA10 USP12 ASXL3 MPI ATRIP GPN1 HOXC12 SLC35F3 CDX4 IL17B NHLRC2 RAB31 SART3 ITGB6 PRELID3A GABPA RNPC3 GALNS ALDH1L2 DCX SNX27 OGN PKNOX1 ANKMY2 NPY2R ANGPTL3 GABRA1 TGFBRAP1 GSS GALNT16 LIMD1 KCTD9 TMEM131 LRRTM2 VBP1 CNGA2 METTL3 C9orf152 DBX1 HSPB3 PUSL1 SLC17A8 TFAP2D ADAMTSL5 VPS51 SLC41A1 DUSP23 XPA SEC24A BSX SAMSN1 CA10 DPM2 APOA1 RB1CC1 DDHD1 DAGLA MC4R GABRA6 SF3A3 KCNMB4 SYCN PIP4K2B WASL CACNG1 FAM204A PDGFA SLC39A9 KDM4B CNTN6 SIRT5 GJA1 BPIFC MKLN1 APLF POFUT4 GADL1 MGAT5B TMEM231 HELLS SLC5A10 ATP13A3 KRTCAP3 ABCG8 GLT8D2 IMP4 SCTR RTTN WNT3A SEPTIN7 GABRA5 ABCB8 IL33R MSH4 RAB35 TCAIM IGF2R EML5 ZIC3 UNC119 HAO1 NUP37 NUDT5 SURF2 SUFU EVX1 PPP1R1C MRPS25 P2RX7 CNTN1 TK1 CDC42BPA TRPC5 F2RL3 FAM78B TMEM174 PTPRN SLIT2 ODF1 OTC NKX2-5 COPS5 TMPRSS7 ACVRL1 CAPN3 KCTD10 CEP57L1 NYX CGRRF1 ENTREP2 TECTB PKD2L2 CALB1 CHRNB3 GRAP2 E2F8 HNRNPLL ATOH8 IFT74 HAND2 PAFAH2 OIT3 NDUFA10 TRIM63 PKP4 NPNT CHEK2 ATPAF2 TAX1BP1 IQGAP3 AQP2 PCP4 HHLA1 ASIC5 DLX3 RXRG TAF6 MAMDC2 AMOT DENND5A OPN5 POP5 FOXN1 SLC68A1 ANGPTL2 NUP98 SREBF2 GCLC SETD2 MRPL19 IREB2 SCAP MAPRE3 LRRC10B DCAF12 GHDC HOXC11 BAHD1 TMEM39B RPS6KB2 IRX4 IQSEC3 RCC1L MYF5 NMUR2 SLC35H1 SEC11A EVX2 HACD4 DRAM1 INHA

Column: mmc8.xlsx-Sheep-Unnamed_2
Genes (997): PLPPR5 LARP6 CCNE2 MYO6 BLOC1S4 MYOZ2 CUL3 IDNK FBXL2 SCN10A SNRPF TCF3 OIT3 CYP26C1 MCMBP CCDC148 SSB ATG16L1 PLA2G12B HOXC13 P4HA2 OPRK1 VEGFC SLC35G1 MSC TAPT1 WNT7B DNASE1L3 ARMC2 LHX8 MAX SLC18B1 CAMK1G SLC7A9 SLC24A2 NKX1-2 PROK1 CASP8AP2 VIPR1 IGF2R TEX264 AFAP1L1 CYBA MIEN1 EHD2 CYP7A1 PRKG2 HOXD12 MYBPC3 TAAR2 CD86 NDEL1 CHRNA2 AFAP1 FOCAD PCYT1B CHMP1A FCHSD2 SUPV3L1 CTPS2 LSM14A ANKRD17 EHD3 PFDN1 KIN SNX22 C1QL2 PLCB1 SLC38A12 DSTN CRYBB3 FCRLA RFX8 PCDH12 NAV2 CSF3 SLC35E3 SLC4A5 VEGFD TENT5D ZBTB7C SMC4 SPP2 DISP3 TMEM120B CIP2A PPFIBP1 CTDSP1 CIAO2B HERC4 KCNF1 ZC3HAV1L GJA10 SLC9A3 RSPO1 GRIK2 CDH5 ACER1 NUDT16L1 EIF3L TRPC1 ALDH1L2 COL26A1 CACNB1 NEIL1 IL1RAPL2 PIP5K1A FHL2 FNDC3A EDNRB NT5C3B RELN SBDS LVRN CAPN3 TBC1D1 LIX1 FBXW7 MNS1 COPZ1 ELP6 PLEKHA5 PKD2 TLE5 MYBL1 RASGEF1C MYO1B ITIH5 SNTG1 ZNHIT3 CRKL SLC25A15 PAX1 SLC9A2 UMPS JDP2 ADAMTS17 ADRB2 CRYZL1 AKT2 PRR16 NMBR HLA-DMA EVC MIPEP ARFGAP2 TPM1 AKAP12 CRABP2 DLGAP5 EPB42 TSC22D2 FDX1 ECPAS FZD4 TOX2 ASCC1 MSX1 CDC73 TRMT6 MAPK13 CCNH VPS54 KCNAB1 EIF3H KBTBD8 HOXD10 TMEM116 LMCD1 ALS2 SPG11 USP38 HAND2 ZNF536 SLC4A9 ZZZ3 CTTN RCAN3 CASR TM4SF4 FOXA2 RPS6KA5 FNDC4 DMBX1 BCL2L14 GHR RACGAP1 ATP6V0A2 NHSL3 SMIM18 ALOX5AP VSTM2L SLC60A1 RNF4 CAMKK1 UBXN6 RBSN FGF23 FAM162A WDR44 MMP24 HOXC10 KLHL25 CAMLG LGALS3 PDCL2 DPAGT1 NOLC1 OXNAD1 FCRL6 KANK4 CDKAL1 MBIP TRAIP RECQL HRH2 NCLN SH2D1A IL9 AMOTL1 RGS7 GPRC5B ADI1 USO1 EXOSC1 SEC24A HORMAD2 MSH4 FKBP6 ARL14EP CNIH4 TOR1A PEX12 FMO3 PLAT GRM7 NR2C1 RNF103 CDX4 MTX2 CLGN TNRC6A RHOH TUSC3 RASGRP3 SUOX ITGBL1 PUSL1 JCHAIN SMARCC1 CFL2 SLC32A1 HNRNPU GPAM TAF3 HECTD1 KCNJ13 OTUD7B WEE1 BLTP3B AHCTF1 TMEM42 LRRC3B GPR139 VPS50 HYCC1 RAB19 FEZF2 ARID3C TRIM55 OLFM4 NPY5R KCNK2 RND1 MME ADCY9 TCF7 DNAJA4 ERCC6 MAGI1 MRPS10 ZNF804A SH2D5 AGFG1 RAB35 GKN2 MELTF TBX20 NXPH2 CORIN PAN3 RASL10B MATN3 MAS1 PRDM14 RBPMS IRX3 ENKUR NR1H4 CNR2 ITGB5 CAP2 SPIRE1 CHRM4 MRPL27 SLC24A3 KLHL1 TRIM13 TADA3 ELOVL2 EIF4B KCNMB1 FIG4 TDG GBE1 PLEKHA7 ZBTB35 GSC LRP2 LARS2 MANEAL ING2 MT4 MYLK CREG2 SUPT3H SFXN2 ZDHHC8 ANKS6 POLR3C ESF1 ADAMTS15 DOP1A TOR3A CTLA4 NCKAP1L CRADD AFG1L GPC1 MYOM1 NPY WDR54 FAM131A MRS2 VGLL4 ESRRG SH3PXD2B UTP3 SIX1 DOP1B ETV1 TMX3 RXRA ADIPOQ UPK3A PLSCR5 UTRN CETN3 PSMD12 DIPK1B ATG2B UBASH3B CRP DRD2 ADAMTS14 DHRS3 NBEA CCNA1 GPR183 PLCL2 SLC6A5 CTSZ SLC25A20 KCNV2 ZNF207 MEPE ETNPPL PTCD2 PPP1R10 HELT WASF3 SHTN1 SLC9B2 CHST8 ANKRD22 TCEA3 MLLT1 ANXA11 SLC17A6 TRAPPC3L PPARG PLPP4 CNTN1 KLHL14 CUX2 RHOV MAB21L3 IL18RAP SVEP1 LRRK2 IRX4 TAT EXOC3L1 TLL2 SWAP70 DMGDH PNRC1 MYOC SBK1 EMILIN3 PMS1 NPLOC4 CPS1 PTPRQ FXR1 AGK TRAPPC3 DCLRE1C ATP2C1 DIS3 PRIMPOL GPM6A SRBD1 ROGDI TRIM63 MAP7 FN3KRP RFC1 RNF216 LHX1 TTK WDR41 SLC22A23 AGRP CLASP2 NID1 SGCE STRAP IL33R RNASE10 ERGIC3 GRID2IP GRB10 RBBP8NL SNX20 ODF1 YPEL4 NPVF ZNF385A CRYBA1 TMEM231 TAF5 SNX16 TMED3 MTMR12 ASPN C9orf72 NOP14 FST CHRNA9 TMEM255A SPO11 LYAR UBLCP1 CLPS BICD2 SOST LPXN GADD45A TIPARP WDR72 PFKL KIF2C CRISPLD1 GPR180 SMOC2 LDB3 GLT8D1 SEMA4G GSX2 INTS13 ANKRD44 SNRNP35 NUP205 ATPSCKMT JAKMIP3 KLHDC4 RGS21 ADGRD1 GHRHR IL2RA RFX7 CALHM2 NEK9 CCR5 CLRN2 RIC8B KCNH7 CLDND1 RAPGEF1 IBA57 SLC6A7 PDGFB RAB1A UGDH EGLN3 UBOX5 ANKS4B NR2F1 NPS CACNG2 PFDN6 CPXM1 VASH2 DEPDC1 SEL1L ZP2 CTHRC1 TACR2 RTKN LGI3 TRPC4 WASHC5 RCC2 PDE1A GRHL1 ACP2 KIF13A NECAP1 SIVA1 IGSF21 VAX1 METAP2 KRT20 HOXC12 PFKP SDR42E1 ACTR8 NHERF4 ACTA2 IARS2 AQP4 HVCN1 KYNU LSM4 CSPG5 UQCRQ TUFT1 RAD9A TECRL HCLS1 GAREM1 MYOD1 CDC123 RBM22 NMUR1 FECH ECE1 ATF2 SEPTIN8 MTMR6 LTBP2 SIAH2 SMC6 FGF16 SPPL3 RHCG ORC2 CRLF1 TNNT1 DDHD1 PSMD5 GPR37 FYB1 CDH7 ARHGAP42 TXN USH1C LSS CAV2 MTMR11 UBQLN1 PTGER2 BRAP CPNE3 CIT FER1L6 KCNE5 SEL1L3 SCFD1 TGFBR3 IQGAP1 ADORA2B ABCC1 GZMA EOMES SCRT1 ADCY2 TTC28 SLC15A5 CHPF2 THY1 CLDN19 TRMT10C TNFRSF9 ATG4B SYCN F9 AKAP10 HABP2 PTPRK SETD6 CDC37 RD3L SAMSN1 THNSL2 SLC39A12 HOXB13 IFNK NAT10 ZNFX1 FRS3 STC2 MICALL1 DCPS PEF1 GABRA3 RGS16 ATG7 SLC16A5 CSDC2 CCNG2 BCL6 TGDS HOXD13 GCC1 PICALM MC5R UNC5D TRAP1 BMP3 KCNIP1 DCLK2 GNAT3 PRIM2 NGB GRAP2 CNOT6 UPF2 NDUFAF5 SIM1 TNFRSF13C INTS10 POLH BCS1L E2F7 RNF115 CNDP1 GMPS TMEM132E DTNA GOLGA5 FAM81B EVX1 PDE6D ACTC1 ATG3 SLC27A4 LRRC2 SLC35H1 FBXO40 ITGA4 PMP22 PPM1G GIP BSN MALSU1 PRR14L IL12B EFCAB5 B3GNT7 DHX15 CRH ATOSA LMX1A SPHKAP IRF7 ZNF277 ZC2HC1C NIT2 DLX3 CDON IVNS1ABP DDX5 MYL2 DNAJC24 PROCR TCP11L2 LY86 ERGIC2 ITSN1 KIAA0319L SLC9A7 CALB1 FHL1 CCNO CRHR2 TUBD1 DLC1 SYNE2 GRHL3 HEPACAM PPIL6 PLXDC1 SLIT3 GADL1 DMRT2 ORC6 CHODL MCHR1 ERI3 DPH6 C2orf76 NOL6 TRAPPC11 PSMB1 FAM124B EPYC PSMB2 RRP7A MINDY3 DNMT3A TLX3 CFAP77 CCNE1 CHRDL2 UPP2 DUSP23 CHEK2 RCBTB2 GHRH PRXL2C SDE2 PSAT1 MPP4 PCBD1 NEXMIF GPR26 OTC MSN TMX4 EN2 SLC45A3 HOXB2 GCK PRMT3 FFAR2 NCALD POPDC2 FRMD7 TMEM86A SLC35D3 SACK1C RNF44 PDXDC1 YARS1 IL1RAP PAPPA2 ANLN ARGLU1 ATP6V1G3 SIPA1L2 SLC18A2 OTOP1 IL12RB2 NYX MYOG P2RX2 SHOX2 CTPS1 MTHFR RAD23A SERPINB5 LAMA3 GABPB1 FGF22 IFNE ARFGEF1 TSKU PRPF4 ADD2 B4GALNT3 LARP1 MAPDA FERD3L IRF4 ONECUT1 NBAS LEF1 TXNDC15 YTHDC2 SRMS VTCN1 PRDM10 SLC16A7 OPHN1 NRP1 CARHSP1 FAM184A SLC35C1 GNPNAT1 MEGF11 RAB25 INO80 HSD17B7 PLCB4 GPR39 BTBD19 B3GNT9 CASC3 FBXO21 LMNB2 GATAD2B PITRM1 EXOC8 KCNG1 FAM53B ANKRD13B EPS8 MAPRE2 OTX1 SLC22A3 SPRED2 RPP38 HSD11B2 MTRR LRFN5 MIX23 GRIN2C COPS7B HEATR3 ARHGDIB HMG20A SESTD1 SYDE1 FSD1L EPCAM FGF18 MEIS1 SLC39A10 WT1 GRK3 CDH22 ZDHHC13 CYTH4 DNAAF9 PDE9A TMEM129 MYF5 LACTBL1 MSX2 SYNE3 RAB23 MTG2 DNAJB5 DMRT3 CREM SLC6A4 PNPLA8 LRP8 CASP7 ZDHHC7 FMR1 PRELP ACOT7 GSAP PIK3AP1 PGM3 GALNT16 ALDH6A1 GRIA1 GPLD1 CKAP2 AIFM1 ALKBH5 ISM1 ZNF395 PTGS1 HMGCL SACK1F CENPM WDR7 FIBIN ORC3 RTN1 ARHGAP6 CAMSAP2 PRRC2C TMPRSS15 NCAPG2 LAP3 ZNF462 HMGCR GCNT7 CHAC1 LRRN1 PTPN3 ENOX1 PCDH1 COASY CENPP SEMA6C MAPK14 CHGA CLCC1 PHAX ZBTB24 NIBAN2 EBF4 NAA15 MYL11 LONRF1 CGNL1 DCLK3 PSPH AMOTL2 TRAPPC13 HDHD5 RRAD LRRC10 UBA5 CAPRIN1 TLE4 TOX TNKS2 SMYD1 RGS18 PRKAG1 TGFB3 MRPL24 ANKRD34B RBM6 NDUFB9 CSNK2A2 CCT5 TASP1 HACD1 APOA4 ECHDC1 MYDGF HHLA1 ESYT2 MMS22L COQ10A GSTZ1 MATN1 RALGAPA1 LSMEM1 FEZF1 DNAJB12 SH3BP4 WDTC1 HSPB8 DCAF12 CTSC GAL DOCK8 SIX2 LEMD2 FBXL18 OSR1 FGF8 CCR4 LIMK1 QARS1 LPAR2 TAF1C ABCC9 ARIH2 RAPGEF4 ILDR1 RUNDC3A LUM CDK2 SLC19A1 CLEC16A ATOH7 RIC8A RIMBP2 CLSTN3 CNOT2 PLCZ1 PUM3 NUDT1 SNX8 PDZRN4 RBM26

Column: mmc8.xlsx-Sheep-Unnamed_3
Genes (997): PLAGL2 SELENOT SCNN1G BCL9 SAT1 GRM2 BSX PRDM16 IL16 TBX3 ACAN NRBP2 SMCR8 LHX6 PPA1 TASL CCDC88C EPHX4 DCTN6 THEMIS TAF6L HOXC11 CHRNB2 NPTX1 TRAF1 ANKRD28 PI4KB EIF3D PCIF1 GATA6 PSMC3IP TMEM231 MICAL1 FZD6 SEPTIN12 CHRM4 CFAP90 STIL SEPHS1 SHF VWC2L TMEM174 STMN4 PPARA MRPL43 DRGX VEZF1 EIF4E1B PNMT RARA MOSPD1 HSF4 PTPRA EPB41L3 CNOT4 PPP3CB METTL5 RFX8 UNC5D MYF5 FAM76A IRAG1 GJD2 KCNIP1 CTXN2 FBXL5 TXLNB NUP214 ERCC6L KIF4A C5orf22 ANKRD34B ISL2 OR51E2 HEATR3 CRYBB2 PCID2 GAD2 DBI NYX NLRC5 RERG EIF3H CEP44 UMPS CA7 TNMD SRPRA DMAP1 WNT7B COL2A1 TMEM79 KIF26B HHLA1 SLC11A1 GABRA1 BMP15 EMP2 PRDM14 PLA2G7 SLC6A6 ATL1 PTX3 DDX55 ST18 SLC9A2 FGG CALHM3 DOCK9 SLC17A6 PLXDC1 ZMAT5 AMFR GIP SQSTM1 B9D1 SLC26A9 HKDC1 KCNC4 CELF3 BIN2 NELL2 ENPEP RORA HMGCS1 MAP3K9 RUNX2 EXOC5 STK17B LPL SCRT1 NIBAN1 NCAPG CAPN2 LIN54 DOT1L NIM1K ARX GRIP1 KCNK12 ESRRB IGFBP2 NABP2 METTL9 CCDC43 ACAA2 AP1G1 FYB1 LENG8 WAC PDP2 FAIM2 MAD2L1 COL1A2 MANF CACNG3 CNNM2 ITGA3 IL6ST RGS19 KDM2A ATP5MC3 SMAP2 RAB33A DAD1 MINAR2 LMX1A CUBN ATRIP UBFD1 FRMD7 RILPL1 MLLT6 SIRT6 MRPS10 FEZF2 LIN28B INSC ZFPM2 IKBKB IRX4 ARMC9 USP48 LAMTOR2 DMRT3 NIT1 STT3B RBBP7 HSD17B7 TM9SF4 ABI1 MTMR14 RIC8B SP1 BORCS5 ATP11A SYT14 IKZF2 USH1G SHKBP1 MRPL50 PGS1 PHF12 CCS RBSN ABCC8 DAB2 AQP2 TMEM70 SLC15A4 PANK1 SRMS IL33R AURKAIP1 NFIA CALHM1 PDE6D NSUN4 ARL3 MDFI EMX2 CLCN7 BCKDHB INPP5D PLXNA1 ZNF462 PHLPP2 GAL ISOC1 CGA NKX2-5 HDC GBX1 TXLNG CACNG2 RBMS1 LIG4 MVB12B EVC ACADSB CACNG7 EXOC3L1 PDE7B ETNPPL GNAL NEFL KLHL40 CLDN19 LRIG1 PNPO CHEK2 SUPT6H SLC30A3 ARID5B TECRL MYL4 POU4F3 PKP4 NXNL2 TMEM214 EXOSC1 P2RX1 PXYLP1 NPY USF3 CLYBL DLX2 SESN1 PDPR ACMSD KCNV1 CAPN13 GRM3 ODF1 TCF15 RTBDN GLRA1 NEK3 UBTD1 VTI1B NOS1 C21orf91 CCR5 SNRNP40 VANGL1 NHSL1 CFAP161 EPHA5 DPF3 IL15 CD3E MSL2 CAMKMT TFB1M ATP8B2 ZBTB17 SLC26A2 RASGRF2 PIAS4 PLCG1 LFNG EVX1 BLK NDUFS5 LIPT2 B3GNT3 FUT9 PAK5 TBX4 CARS2 ANXA11 WDR43 NSUN3 BARHL2 PRDM13 MC4R FBXO4 RAF1 KCNK16 RGS13 VBP1 GCM1 KIF15 AGK ORC1 MCCC1 DYNC1LI1 COPS5 SNCB AP1B1 ANTXR2 RAB11FIP2 RNF169 NKX2-1 RUBCNL HELLS HPGDS DLD NECTIN1 GALK1 FAM13C GABRA6 NDUFAF5 SOX14 KBTBD2 FLNA TMCC1 CCR2 LRIT1 SLC32A1 CENPH MYOZ3 SPHKAP ZNF827 GPR149 SEMA6A PROS1 CTTNBP2NL TRHR ARRDC3 RBM48 FGF8 CD82 RASSF3 JCHAIN ZBTB8A STXBP1 ZDHHC9 DCAF12 PALS1 CPEB1 BBS2 SCN10A NPFFR1 TRAF4 SEC13 TVP23A DLX1 ATXN1 IL18RAP IFT56 IRX5 SCN3B DARS2 ATAD1 SIRT1 PRMT8 LMNB1 FGF10 SEPTIN11 NOB1 EIF4G1 TOP2A BARX2 TLK1 HADHB PTDSS1 FERMT2 RPE65 VPS18 RAB11FIP3 PTPN6 TRIM9 NSFL1C ERLEC1 SLC30A7 SPDEF CPED1 NDUFAB1 IL12B SRI ARID4A SRP72 TECTB CNTN6 STAMBP ZNF536 TRMT6 TYRO3 GIT1 ACVRL1 PIK3CD C1QTNF2 OPN4 GGA3 EEFSEC HOXB13 UBAP2L PCARE DRD2 ATP2A2 PRLH DIP2C LHX8 TENT5D WFIKKN2 RECQL5 MRTFA WNT1 HPD EPHA3 NELFE TPRG1L IST1 ADGRG5 MST1 USP5 NR2C2 GRXCR1 HAND2 NPAS3 PEX5L AHCYL2 GJA3 CCNG2 HSCB FHL5 PTCD3 KLHL30 ATCAY HMOX2 TRPS1 GTF2IRD1 CENATAC LSAMP NUP153 MYADML2 RSPH1 CDCA3 GYS1 ELMO2 MEIS2 FBXO42 METTL4 GKN2 ADAMTS12 DRC2 LMOD2 ANKRA2 HIPK1 TRAPPC12 FGF9 IRS4 GNPTAB KPNA6 SACK1H HOXB4 PSTK SCN4A MRPL47 SLC25A13 BEND6 DMP1 SACK1B CSDE1 G6PC3 PANX3 A1CF RAD18 TAAR2 PEF1 FEZF1 HYAL3 SEC63 ZDHHC7 ATP6V1G3 CPT1A ARHGAP25 AOAH HSPA9 FGR RNF19B FGF5 MLLT3 SLC61A1 DBX2 UHRF1 VSTM2A GEMIN6 AGO1 ITGB8 FANCD2 USH1C NPLOC4 CLVS2 PCP4L1 WNT7A COLEC12 STK11 SUPT3H VIM TBX22 TMCO4 PCBP2 TSHR AIDA DHX58 INO80D RRP9 ASIC5 CNR1 CHODL ESPL1 TIPARP CENPP SH3YL1 NXPH2 NDRG4 CDK2AP2 YLPM1 EPHB3 HNRNPU PUS7L C8orf34 SSRP1 NDUFS3 ANKRD49 SLC35F1 EYA1 SYCN SLCO2A1 BTBD10 SAXO6 CCDC88A EBF3 UTP4 IL7 ZNF385C HADHA PEBP4 PSPH NFKBIB CLEC3A CER1 CEP89 DCBLD2 NFKB1 HIBCH FNBP1L ETV1 GPR139 TEF TERF2 SLC25A1 NHLRC2 CCT6B RORC KCNMB1 CFAP144 FKBP6 CFAP70 BCAN SIX6 CLGN TBC1D4 FIBCD1 FRZB ZDHHC22 DNAH5 MDFIC IP6K1 DTWD1 NCDN COPG1 NKX2-2 GPA33 ASB16 GJA8 KIF1A CDC16 MEPE GRK5 MCTP1 DDB2 MEPCE TRH GCNT4 IARS2 PIRT ELP2 ADRA1A DLX5 ERP29 JAKMIP3 FGB PRDM6 RARS2 CIDEC COASY DGKG SLC8A2 EPHA8 ATF6 WFDC1 C19orf25 ARL4A NEK2 PIK3C2B STARD3 PTK7 PDGFRB RFX6 PLEKHB1 PIK3CG SLC40A1 EFR3A SLK C8B ASB18 PEAK1 TGDS ATG14 GPSM1 KLHDC1 ELOF1 HOXD12 FGF6 UPK3A GPSM2 LPO WT1 GNPAT RNF182 CRYZ PRKCB OSBP2 GPR12 PDCL2 ARFGEF2 STAT2 CYP26A1 FERD3L SHQ1 SPRYD3 KLHL31 GABRD CASP7 ILDR2 POMGNT1 RNF166 PLCH1 RPS6KL1 GPS1 C1QL2 CFAP221 NME8 GMPPA FASLG FOXJ2 SETD6 CBL FOXG1 PLEKHA1 ZNF76 TLX3 DLL4 L2HGDH ABL2 CLRN1 NRP2 DCLK2 SAMD14 TBC1D15 SPON1 KLHL1 ANGPTL2 LAT2 DMRT2 TRAP1 HRH3 AGBL5 KCNF1 NPM3 CRTAM CAMK1G DMRTA2 ABHD10 NDUFS1 GRPR ABHD13 ANKRD39 TRIO AGO4 TBPL2 ZBTB47 OPN5 WDR4 DIS3 OARD1 MMP2 SLC18A3 RLBP1 SDAD1 ISYNA1 SETD3 NYAP2 NPS HCK HELT GRIA2 RTKN2 SLC10A2 RAVER2 POLR3C YBEY RBFOX3 GSDME SLC35G1 TXNRD3 FRMPD4 PSMD3 BNC2 TKT CCDC127 TOMM70 GPR50 CLP1 TRAPPC3L PLPPR5 DEF6 CYLD CDH7 HOXC10 SFPQ ST6GALNAC5 PPP2R5D OXR1 MRPS31 TMEM267 LONP1 ITGAV PTH ADGRL3 FNDC3B PROM1 CKAP5 ACO1 EIF4EBP1 BDH2 NOX3 IL2RA PARPBP EXOC1L PTGES TFAP2D LIMK2 FSTL5 AMIGO2 FAM171B KLF11 FLVCR1 LRCH1 HAUS1 SIX3 CREM BRPF3 ASAP1 CRP DES MATN1 GORAB SLC4A8 FARSA LRRC38 KCTD17 GFRAL DPYS CAMLG HEMK2 SLC5A6 CDX4 RER1 NCKAP1L SBSPON GRIN3A TSHZ1 MOCS3 CACNG4 KCNQ4 MED22 DRD5 S1PR4 GFPT1 PIGV CANT1 RGR WDR31 SMPX SYTL3 SPATA16 MC2R TUBGCP6 NPVF XPR1 ATG13 RAD54L2 COX15 PYROXD2 RFTN2 MYBPC3 FAM120A DLX3 PGP SGPP1 KCNT2 WEE2 DHX30 RNF10 YIPF5 FADD ADAMTS10 LHX1 SLC44A3 DLC1 ZNF652 CAMK2G PTK2 TGM2 KCNK1 BACE1 LHX5 SCYL2 KBTBD13 TIRAP NUDT7 FOXK1 GRID2 RNF13 ENDOU RFX3 NKX1-2 RRBP1 HMG20A EXOC7 POLH ATP13A1 BTG4 TMEM61 SLC68A1 TMEM266 HAND1 TMEM204 DNAJC27 WFIKKN1 SNRPC TMEM207 GLP2R RPRM PAX7 MT4 IRX6 OTOP1 ADAM11 ALCAM MSGN1 P2RY1 MCM6 COL5A1 TLCD1 CHRNG C1QA PTP4A2 CCDC112 CHGA LINGO1 OTULINL ADGRL4 CDCP2 SST HOXC12 WNT6 SHC1 INTS15 TNFSF15 SLC6A15 QDPR PRR5L TIPRL LSG1 PSD2 EVX2 KCNQ2 SEL1L MMACHC NGB CLINT1 TRIB2 CPB1 CLASP1 NAXE PSMC2 VASH1 NIF3L1 SAP30 ANGPT2 ITM2B GMNN BLOC1S4 LMBRD1 CHRNA6 PECAM1 WNT2B JCAD SEC14L5 FBXW7 CDC25A GRK6 MAPKAP1 AFG2A MYBL1 ITGA4 OTOS GCM2 CIB2 RAC3 ANGPTL3 RAB25 CARTPT LRIT2 ARID1B PAIP2 BAIAP2L2 POU1F1 CCDC137 PTPN21 BPIFC GLRA2 UNC79 EIF2B2 TTC39B APOO ARHGAP10 MIOS C1QBP GPC5 MDH2 PLPPR4 TIE1 SEMA4C ALX1 GATM PEX14 CERS3 POLR1E NOL7 ST6GALNAC4 DMBX1 PLAGL1 PTGER4 RGS10 LACTBL1 ENKUR ADH5 CLPS CEP131 HERPUD2 PAX6

Column: mmc8.xlsx-Sheep-Unnamed_4
Genes (996): SLC17A6 WDR70 ANKRD28 EIF3H GRXCR1 TNS3 MTMR7 ZHX1 CNR2 ICA1 NPVF SMYD5 ITGB6 MMP9 YEATS2 RARS1 CACNG2 NME8 ST8SIA6 ROCK1 ZFHX3 CDX4 ZMYND12 PHYHIPL KCNJ13 TINAG MT4 NGLY1 LRRN3 CAPSL TMEM86A B4GALT6 ZBTB18 HELT PDCL2 RPL3L SEMA4B PRKD3 TBPL2 WNT9A FSTL5 EFNA5 SPARCL1 SNRNP40 RBPMS RER1 PAIP2 TMEM26 ANKRD52 SH3RF2 MICAL2 ARAP2 PTH PSMD5 ERG RFLNB POLR3K USP24 METTL3 OVOL2 KCNA10 TSPAN9 FGF5 MLXIP NEDD4 LMAN2L BBS9 PTPRJ PARPBP ARFGEF1 TRAF4 LMNB1 AKAP10 SLC4A9 SPX PTK2B SMARCC1 ARSJ HOXB9 CER1 MTFR1 GMNN WNT9B TECPR1 MYBPC3 CSMD3 KCTD4 PTPRE GLE1 TRIP11 CARHSP1 PRKCA NPTN EPC1 SCAMP4 PSMB7 ST7L CWC27 RTBDN C11orf52 NFU1 PLA2G6 GRAP2 MYO7A LAP3 ST3GAL2 MCM3 PDCD10 LMX1B MAP4K3 IL9 GCNT4 ACKR4 SGCE PPP1R42 FABP1 DHX15 PORCN OPRM1 ZIC3 PANK2 ZMIZ1 TIMELESS ARMC3 MTNR1A DRD3 SLC6A1 HOXD10 PEX12 PFKFB1 EBF2 ORC1 PLCZ1 CARTPT TMEM9 SPP2 DPH6 NECTIN4 GAR1 DTNBP1 SUGP2 BUD23 ARSA C5orf22 MKX MYPN DUS1L KLF15 GRAMD1B CLVS1 NGEF CHORDC1 CTPS1 SLC25A12 JDP2 POU3F4 FUT9 PKP4 RFTN2 RGS21 LPL NCALD DERL2 DBN1 ITSN1 SAXO1 TET2 EXOSC1 HOXB7 MAB21L1 PBRM1 LMO2 LIPH ACTR8 SIRAL1 SLC9B2 TBC1D9 ESM1 CACNA2D3 TMEM171 NEK2 TOR1AIP2 TMX4 SLC32A1 RHOBTB1 KIAA1549L RFX6 MINPP1 GABRB2 KAT2A TFAP2A IL1RAPL2 NOP14 TRAPPC11 MBOAT1 OTOP3 SORT1 CAP2 NOX3 LGALS3 WNT5A PAPPA2 IRX6 CPD TLK2 FGF6 MAK16 COMMD9 PLK1 LMNA CFAP97D1 HMBOX1 DPYSL5 ARL4A RETREG1 CD79B PUM3 CAPN8 SEMA4G MAN2A1 TSPAN12 DOK4 SACS MTHFR CIP2A S100A4 NPSR1 MARS1 SOX14 KHDRBS3 NGFR HK1 CNOT10 GPX3 PEX5L MASP1 CCNY IL16 VSX1 HJURP SEPTIN10 UBR5 TMX3 GSC CALCR MRPL48 NPRL3 FECH TYSND1 HNRNPU RTRAF IL12A ATP10B TMEM72 NOP58 INPP5F HOXC6 SMIM19 PMP2 SLC35F1 HSPB8 KIF23 TUBD1 SOBP MPDZ ZDHHC7 PYROXD2 LDLRAD4 MALT1 FOXI1 SLC30A3 PTPRK PNKD CDC20 CPXM1 POLG2 DPYSL4 SPO11 NRG4 RHOT1 ENKD1 RIPK4 RIOX2 P4HA1 KDM2A AKAP11 SLC13A5 DPYSL3 PLK3 NR4A1 IRS4 SMC4 RAB40C GFRAL ALDH1L2 DEGS2 AFAP1L1 RASGRF1 NISCH HADHB SCYL2 METAP1D MEIS1 OPN5 GIP ABCC5 KPNA7 RNF182 MEF2D SLCO3A1 HS3ST5 DAZAP1 ARHGAP21 PTCHD1 GALR2 EDIL3 RRN3 KLHL3 EDN2 CYP46A1 PPCDC GLRA1 CRYBB3 PAN3 RAB7A SPP1 CDC37 CDC73 BMPR1B AHI1 PCNX4 EIF3E DCLK3 GNPNAT1 PEX14 VEPH1 PLSCR5 GCNT7 EPHA8 KIF15 RPP38 ADCY3 GGA3 POLR3E SLC18A3 NAV2 NPTX2 CTSS HMG20A FERMT2 ATL2 LRRC10 CPA6 LHPP FLT3 PLEKHO1 SNX3 MYOZ3 OLR1 CP DENND5B LGR4 TLCD2 CD276 PIK3C2G MYL11 TANC1 DIRAS2 MELTF DCPS NUP153 NPAS2 CD34 CCDC171 MYBL2 PRR5L PSMB2 DYNC1LI1 PPP1R10 WDR43 IVD PDAP1 ATG10 NEMF HUNK PPM1G TGM6 LUM CD40 ARSK DPP9 COQ9 CPT1A KCNH4 METTL27 NUF2 KDM1A CPXM2 HDAC11 BMP15 UPRT GGPS1 LIN9 VEGFC GEMIN6 CLRN2 B4GALT3 WSCD1 RAP1GDS1 CRBN WDR76 FOXP4 TTK METTL23 GLYR1 NTNG1 MPV17L2 NCAPD2 SNX8 PRP4K GAB2 CIMIP1 PICALM VPS35 SLC39A6 PLEKHD1 IFT88 EVX2 POLDIP2 KIN PCCB ASPA PGM2 SIL1 RCAN1 PRDM5 SNIP1 ASPN MOGS LACTBL1 DOCK3 ANXA10 GLT8D2 FEZF2 CCNF PANX3 SFXN2 RBSN PPFIA1 GNE HVCN1 NID1 CRTC1 AIF1L NEUROD6 PPP2R2A XPNPEP3 ENOX1 NAALAD2 DOCK1 PSMA5 PARD6G CRISPLD2 CDC45 CYB5R3 MAPK14 TENT5B CISD2 ATRIP RAG2 COPZ1 SMPDL3A CAVIN1 LFNG IHH DNER MET IL10 VCAN HELLS SNTN USP48 PCMTD1 FZD1 KRT80 TM4SF1 GUF1 GCM2 BAG4 EXOG IKBKB GLA LMCD1 ARID2 TMEM101 SLC25A37 MARCHF4 CLCC1 SYT10 EOMES PRDM16 TBX20 GPR149 LRRK1 SLC2A12 DPP4 MBD5 ADCY5 SIPA1L1 PIANP ENTPD7 RAB35 DVL3 ARMC8 SCN3A DENND2C MMS22L TRAPPC3 SIN3A COG4 NBAS PDZRN3 MTSS1 UBE2O DZANK1 CRABP2 CIAPIN1 HOXD12 TENT5A CSRNP2 AQP3 HIP1 TBC1D8B PHF3 CD2AP TRAPPC13 RAD23A TENT5D EPHA2 SLC12A5 KANK1 MPP2 DYM RHOV CNOT2 MGA PHF14 MCRIP2 MRPS22 SLC6A5 SIRT6 HARS2 C18orf63 AKT3 PRDM13 PCSK2 EVX1 CD109 ACSL3 TMEM150C CD86 RASGEF1B KIF18B FAM222B OPRK1 ZNF654 CEMIP RMI1 TAAR2 GABRG1 GLI3 HERPUD1 RASGRP3 CDKN2AIP KIFAP3 YTHDC2 AGTR2 GRIA2 PUS7 CLYBL CRHR2 TPX2 THY1 MIDN EFNB1 ADD3 LRMDA C8A ABL1 AKTIP CRELD2 MAP2K3 G6PC2 ODR4 UNC5B ELP1 RNF123 PDE3B TPM1 CCKAR ADAMTS4 NKAIN3 CXXC4 TYRO3 RAD9A TOGARAM1 NR1H3 PGAM5 LRRC49 CCK OBSL1 BTG4 NOL7 CRB2 GPR15 PTRH2 TBC1D25 NPS SLC7A14 LRR1 GPR20 LRRC52 PRKAA2 HS1BP3 FBXO11 CHPF2 DAPK1 CNOT11 SLC35D3 TPRKB SLC25A3 TMEM266 FER1L6 RBL1 R3HDML KBTBD3 SUMF1 ARCN1 MGST2 GPR171 SIX2 CLRN1 MNS1 INSYN2B RSPO2 FEZF1 FHIP1B GPN1 S1PR1 DDX42 HIF3A EXT2 SNAI1 EDNRB MAP4K4 CFAP161 CLOCK ELAVL1 SPINK4 RFX2 SLC9A9 CNPPD1 SEMA6C CNTN2 POU2F3 RIT1 FBP2 TMED3 MAP3K3 THOC7 CHRNB2 SLF2 NSMCE2 ARNT PHF21A PTPRM EREG DRD5 RBBP7 XKR7 LAMA3 SLC35H1 GJD2 GMPS TTC8 ARHGDIB GRXCR2 LRIT1 GUCA2B ABCD4 ATF2 ZBTB1 SCEL EDF1 ADGRB3 PFKM LRRC75A THAP4 ANGPTL2 SORCS1 PRICKLE2 GFI1B OSER1 TCIM ARL3 DDX27 ALS2CL MKNK2 PRKAR1B PAK1 DPH2 GPR139 SMC6 RTKN TRPC6 EML5 OPN4 NEXN TTC14 HOXA1 TFEB LRFN1 UBQLN1 HAND1 PGM3 DACT1 FERD3L PEX1 HSPB3 BCS1L AGK YIPF5 RD3 SOX17 OXCT1 F13A1 GIT1 SLC45A3 UXS1 IRX4 DCN MGAT4D TUBGCP6 TUBB1 SEMA6A ADCK1 ADAP2 SNRNP25 CACNA1E SEMA5A DBX2 IRF2 LDB2 OPTN RD3L BARHL1 CDCP2 APCDD1 MAPKAPK3 MYOCD EIF4B C15orf62 FTMT PITRM1 TSHZ3 MYLK MTFR2 TM7SF3 SERTAD4 GALNT13 LIPG TOP2A METTL21A SEMA6D EYA2 LRFN2 HTR2A NIPSNAP1 NUP210 ADAMTS1 GCG SLC6A6 VWC2L PENK KLHL41 PNISR ENDOU RET GNAT3 MMAA CDCA3 NRIP3 FNDC3A LY96 MERTK RNF44 F11 STARD3 KCNK16 DUSP23 ABCC1 OAZ2 PSMC3IP CHMP1A ERBIN LPAR4 RBM39 MC4R SLC16A14 KBTBD12 CSNK2A2 HHLA1 NDST1 DNAJC1 CYB561A3 TMCC3 REEP4 TAF3 GATD1 IQGAP2 COL8A1 CNTN1 C1QL4 CUL3 SLC25A33 VPS13D CLSPN MKNK1 NAPB RALB CTSC ATCAY FAM114A2 YPEL4 PSMD12 LAMP2 ECSIT CASC3 CDS2 ATG2B WAPL SLC5A6 COL2A1 GPX8 PRDM6 LMTK1 PPIL2 MST1R NOX4 ANKMY2 PDGFRB NHEJ1 MMADHC PTK7 BROX SPATA2 SDE2 LMBR1L PLXND1 CRH MYO9A TLE4 SEC13 UCHL5 FBXO9 COQ10B NDST4 MCOLN3 GLDN SYCP2L MYCT1 FAM81B CRTAC1 CHRM3 GADL1 ERGIC2 VAX1 GALNT7 GPR153 SLC16A2 B3GNT7 TEX2 CGA TTC21B LIMD1 MINDY3 EIF2A TFAP4 GPR183 MIGA2 IGFBP1 AGR2 GDF6 MADD RAD51 SPOCK1 ZNF76 SIPA1L2 ETV5 NCKAP1 BLM ADAMTS15 CLIP1 EXT1 CRIM1 CCDC127 GDA PTPN5 GGNBP2 GRM3 ELF3 SH3BP5 LRRC10B R3HDM4 SNAP47 UBR2 EIF3D POP5 ASIC5 GALNT16 ONECUT1 LHX6 SPATA16 MSH6 JAKMIP3 PRSS35 MRE11 KCNS2 CENPP MC2R EAF2 TMEM63A NEIL1 HEY1 CALHM2 ARHGAP29 CFAP144 SEC24A CSRP1 TGFBI ERGIC1 THOP1 SASH1 TBR1 GARNL3 SAE1 LARP1 CCDC43 CCND3 BLOC1S4 AKAP12 LAMC1 BLTP3B TUFT1 SLC26A6 PPP6R3 CACHD1 OTUD6B AMDHD1 PLK4 KRT12 SYNPR SPDEF ORC5 GABRA5 FGFR4 PTX3 TDRD5 POLR2B KCNV2 LHX9 GRIA1 LPXN ADAMTS6 CHD9 PMPCA HEPACAM GALNT18 TRPM7 SLC13A3 PPM1H MYOG CYP26A1 DOLK CRYBA1 SSTR1 HDAC3 STX3 GNPDA1 AGRP CCR7 ALDH1A2 NHSL3 CHRNA9 CNTN6 HAO1
